Paper: PMC3677865
Source: Rummagene, which extracts columns of genes from supplementary tables. Genes are given as human symbols even where the study used another organism, and not in the table's order.

Column: pone.0064991.s002.xls-7_All_genes-Unnamed_0
Caption: Tables provided as a single spreadsheet in Excel format. Table S1, cytogenetic descriptions of genome rearrangements in HCC1187, from ref. 12. Table S2, array-CGH data segmented PICNIC algorithm. Table S3, genome segments originally identified by array painting in ref. 12, with breakpoints refined by comparison with array CGH data in table S2. Table S4, Expressed Fusion Genes. Table S5, Deletions and duplications of less than 2 Mb, identified from array CGH. Table S6, Sequence-level mutations, with comments and annotations as described in the text. Table S7, all genes affected by mutation, with timing, recurrence of mutation in breast cancer, and brief gene annotation.(XLS)  Click here for additional data file
Genes (111): CDH23 GPR180 NOS2 BAP1 MYO9A SKIC2 EXOSC10 DNAJC24 GPHB5 AGBL5 PLA2G4A SCN3A SLC2A12 COLGALT2 AMPD2 PLXND1 CTIF ELP2 LLGL1 CAMTA1 RTP1 FLNC LY6G6F PLCB1 MYH9 DDX18 CYP4A22 ZNF674 FRMPD1 SMG1 LHCGR SORCS1 GPNMB HCAR1 PLS3 TAS2R13 PDPR CD2 PAXIP1 ARHGEF4 PPP2R5E CYB5R4 TP53 SGK1 AVPI1 ADRA1A PRRT1 NUP98 DIP2C HUWE1 ZNHIT2 WARS1 MIA2 PCDHB15 INHBE ITIH6 ITGB2 TMEM161A SYNE2 APOC4 AGPAT5 SPEN NFKBIA PRKAA2 RRP9 SULT6B1 RASL10B FBXL20 CTCF UBR4 GMCL2 MCPH1 SLC4A3 NOA1 B3GALT4 PEBP4 SPTA1 TBXAS1 SUSD1 ABCB8 PPP1R12A PTBP3 RGS22 PPHLN1 RHOJ WDR89 MYBPC2 SCN1A SGPP1 IPO7 TRERF1 SEC22B SENP8 CYP2D6 KLK5 ARAP3 UGT1A9 SYCP1 CTNNA1 TMCC1 ZNF142 FHOD3 PUM1 NOTCH2 HSD17B8 SCUBE2 OR1S1 SATL1 PDCD6 GOLIM4 TRIM47

Column: pone.0064991.s002.xls-6_Sequence-level_mutations-Gene
Genes (79): TBXAS1 FLNC PRRT1 PCDHB15 LY6G6F SORCS1 ZNF142 PPP1R12A MYH9 ADRA1A ITIH6 SKIC2 UGT1A9 UBR4 SCN3A RASL10B SMG1 ZNF674 PDCD6 PLA2G4A CTIF ZNHIT2 FHOD3 NOS2 IPO7 PDPR TRIM47 CYB5R4 PLS3 SPEN HCAR1 AMPD2 ELP2 GPR180 ABCB8 PRKAA2 PEBP4 DDX18 ITGB2 NOA1 CAMTA1 NUP98 GPNMB PLCB1 GOLIM4 GMCL2 PPHLN1 BAP1 HUWE1 FRMPD1 MYBPC2 DNAJC24 COLGALT2 DIP2C RRP9 APOC4 HSD17B8 WARS1 CD2 B3GALT4 SLC4A3 OR1S1 SPTA1 LLGL1 LHCGR TAS2R13 SULT6B1 PAXIP1 ARHGEF4 CYP2D6 SATL1 TP53 RTP1 CTNNA1 INHBE NFKBIA ARAP3 AVPI1 CYP4A22

Column: pone.0064991.s002.xls-6_Sequence-level_mutations-Alias_es_current
Genes (19): NOA1 PRRT1 TMEM161A GPR180 GMCL2 AGBL5 GOLIM4 ARAP3 C5orf34 CTIF LY6G6F RRP9 DIP2C CYB5R4 ITIH6 HCAR1 ELP2 UBR4 NOS2
